Paper: PMC13624569
Source: Rummagene, which extracts columns of genes from supplementary tables. Genes are given as human symbols even where the study used another organism, and not in the table's order.

Column: cancomm.0058.f1.docx-0-Genes
Genes (19): ALKBH5, CBLL1, EIF3A, FTO, IGF2BP1, IGF2BP2, IGF2BP3, METTL14, METTL16, METTL3, RBM15, VIRMA, WTAP, YTHDC1, YTHDC2, YTHDF1, YTHDF2, YTHDF3, ZC3H13

Column: cancomm.0058.f1.docx-1-Genes
Genes (26): ACSL4, ANLN, ASPM, BUB1B, CBX5, CCNB1, CDCA8, CENPF, CKAP4, CPD, FOXM1, HELLS, HMGA1, INCENP, KPNB1, LMNB2, MCM4, MYBL2, PABPC1, PODXL2, PRRC2C, RECQL4, SKP2, SOX12, SPC25, STIP1

Column: cancomm.0058.f1.docx-2-Genes
Genes (40): ANLN, AURKB, BUB1B, CCNB1, CCNB2, CDC20, CDC25C, CDCA3, CDCA8, CENPH, CKAP2L, CKS2, DBF4, DLGAP5, EZH2, GTSE1, H2AX, HMGB2, HMMR, KIF11, KIF15, KIF20A, KIF23, KIF2C, KPNA2, LMNB2, NDC80, NUSAP1, OIP5, PLK1, PRC1, PSRC1, RACGAP1, SGO2, SKA3, TK1, TOP2A, TPX2, TUBA1B, UBE2C
